Paper: PMC11996640
Gene lists read by software from the paper's tables and supplementary files (Rummagene). Names were converted to human gene symbols, whatever the organism studied; row order is not kept.

Column: fimmu-16-1557707.nxml-Table_1-Gene
Genes (6): GSDMA, GSDMB, GSDMC, GSDMD, GSDME, PJVK
